Source: Rummagene, which extracts columns of genes from supplementary tables. Genes are given as human symbols even where the study used another organism, and not in the table's order.

Genes (8): HAVCR2, CD276, IDO1, TNFRSF18, STING1, ARG1, LAG3, VSIR
Column: cancers-12-03551.nxml--IO_Drug_Target
Caption: targets, immune activation status, immune cell typing, and pan-tumour protein panels, as shown in **Table 1**  Target proteins within Nanostring Digital Spatial Profiler (DSP) modulesCD45ROFOXP3CD34CD66bFAP-alphaCD14CD163

Genes (7): CD44, CD27, CD40, ICOS, IL7R, CD80, PDCD1LG2
Column: cancers-12-03551.nxml--Immune_Activation_Status

Genes (5): CD14, CD34, CEACAM8, FOXP3, CD163
Column: cancers-12-03551.nxml--Immune_Cell_Typing

Paper: PMC7760230
